Paper: PMC9976384
Gene lists read by software from the paper's tables and supplementary files (Rummagene). Names were converted to human gene symbols, whatever the organism studied; row order is not kept.

Column: 40104_2023_831_MOESM1_ESM.docx-0-Gene_symbol
Caption: Microarray data of **1**  Additional file 1. Table S1 Characteristics of Gallus gallus gene-specific primers used for qPCR analysis. Table S2 Concentrations of amino acids in the broiler diets. Table S3 Operational taxonomic units (OTU) identified in cecum digesta of the broilers. Table S4 List of differentially expressed transcripts in the liver of broilers between group HI-5.0 vs. HI-0. Table S5 List of differentially expressed transcripts in the liver of broilers between group HI-2.5 vs. HI-0. Table S6 qPCR validation of microarray data. Table S7 Individual lipid species composition of triacylglycerols (TG), phosphatidylcholine (PC) and phosphatidylethanolamine (PE) in the liver of broilers fed diets with either 0% (HI-0), 2.5% (HI-2.5) or 5.0% (HI-5.0) Hermetia illucens (HI) larvae fat for 35 d. Table S8 Individual lipid species composition of cholesteryl esters (CE), phosphatidylcholine (PC) and triacylglycerols (TG) in plasma of broilers fed diets with either 0% (HI-0), 2.5% (HI-2.5) or 5.0% (HI-5.0) Hermetia illucens (HI) larvae fat for 35 d
Genes (20): ANKRD22, SH2D4A, YWHAZ, OGN, SCAP, MTHFS, CA4, HMGCS1, ULK1, IL22RA2, ACTB, SPATA4, SDHA, DDO, XDH, SIK1, FANCL, AKR1D1, DPP4, GAPDH

Column: 40104_2023_831_MOESM1_ESM.docx-5-Gene_symbol
Genes (16): MTHFS, DPP4, DDO, ANKRD22, FANCL, OGN, SIK1, SCAP, SPATA4, ULK1, CA4, SH2D4A, AKR1D1, HMGCS1, IL22RA2, XDH
